Paper: PMC5613769
Gene lists read by software from the paper's tables and supplementary files (Rummagene). Names were converted to human gene symbols, whatever the organism studied; row order is not kept.

Column: main.nxml--Gene_symbol
Caption: three subunits of laminin 5 (LAMA3, LAMB3, and LAMC2) were decreased in Snail+ cells (**Table 1**)  Changes in relative expression levels of selected marker genes following Snail1 expression in DLD-1 cellsCDH1OCLNLAMA3LAMB3LAMC2COL4A2ITGA1COL1A2ZEB1VIMLEF1CTNNB1CDH2CDH11FN1MMP-2MMP-7MMP-9
Genes (18): CDH1 CDH11 CDH2 COL1A2 COL4A2 CTNNB1 FN1 ITGA1 LAMA3 LAMB3 LAMC2 LEF1 MMP2 MMP7 MMP9 OCLN VIM ZEB1
